Source: Rummagene, which extracts columns of genes from supplementary tables. Genes are given as human symbols even where the study used another organism, and not in the table's order.

Genes (918): IL1A, EMILIN2, TRMT112, G0S2, TXNRD1, CCT2, CXCL10, YARS1, BTG3, NDUFC2, IDO1, PLEKHO1, IQGAP2, ANXA1, TNNT1, CCL8, LDHB, YBX1, SS18L2, GPR183, MTSS1, CCND1, CLEC4D, HSPA8, NDUFS5, AP1S2, CCDC88A, TIMM10, HSPB1, ERLEC1, PRMT1, BCAP31, PHACTR1, GK, ALKBH7, SERPINB9, ST3GAL1, CCR1, COXFA4, VAMP8, PNPT1, DUSP4, PDCL3, CPNE3, IL18, DHRSX, RNASE6, ARL1, RASSF4, GGCT, SNX3, PTPN12, PAFAH1B3, NLRP3, CXCL2, RAB13, ASGR2, NPM1, MSR1, VDAC1, GABARAP, GTF2H5, RASAL2, APRT, DDIT3, CDKN1C, HCAR3, SEM1, DUSP6, BBLN, FDX1, BHLHE41, MSC, CD38, STING1, CTSH, BRI3, GRN, GBP4, RIGI, PHF20L1, NR1H3, CASP4, TRAF1, MRPL27, NDUFA6, LYST, LTB, UBALD2, CCT6A, SRP19, RPL10A, COX8A, IRF8, ATP6V0C, C1QBP, ACP2, S100A12, OAS3, RHOQ, RPL36, SLC3A2, FCGR3A, BCL2A1, GRINA, CYFIP1, NIBAN1, ATP5MK, RPL3, CD79B, CCL3, NDUFV2, SLCO3A1, TXN, S100A9, ATP6V0B, PSMD7, MYO1F, DENND5A, TUBA1B, ENG, ALAS1, SNX10, CD14, EBI3, KCNN4, MRPS7, IER3IP1, CD1C, HMGN1, RPS4X, EEF1B2, MRPL52, ELK3, SLC2A3, COA4, MARCO, TSFM, NOL7, ATP1B3, FCN1, GPNMB, ARHGAP10, ATP5F1C, APOBEC3G, NDUFA11, PSMC2, RPS3, ACTN1, SEC11C, ITGB2, RBM47, GADD45GIP1, ECHS1, CSNK2B, HNRNPA1, SDC2, COMMD1, KMO, PPP1R14B, YIF1A, SOD2, EIF5A, SNX6, HLA-DMA, COMMD3, SLC1A3, ATF5, ACP5, MRPL32, ATP13A3, RAB32, RUNX1, MS4A6A, FLNA, RIOK1, CSF1, ISCU, ATP5MC3, SRP14, FUOM, OCIAD2, PPP1R15B, ACSL1, RRP1, IGF2R, PNP, ALOX5AP, ST13, RNASE2, CCND2, HLA-DRB5, GLIPR2, TRAPPC3, PSMA2, APLP2, ANXA7, AP2S1, CSF3R, PSMB1, CCDC50, ATP6AP2, UQCC2, MGST3, CLTA, CCL5, NR3C1, NPL, BTF3, GNAQ, CH25H, AQP9, NME1, HERPUD1, CTSB, PDE4DIP, PSMC4, SMAD7, COXFA4L3, GOLIM4, DYNLT3, RPL4, SPHK1, IL7R, UBB, LAP3, CLTB, RPL37A, PLA2G7, KRTCAP2, SLAMF8, AHR, ALCAM, ABCE1, CD302, CALR, IL4I1, SIRPA, S100B, CLIC2, HNRNPU, PTGER4, PSMA3, CLEC6A, ANKRD28, TXNL1, MMP9, SPCS2, ABCA1, SGK1, PTPMT1, NPC2, ASAH1, PCBD1, AK4, SEC61B, PKM, UBE2L3, ASGR1, CREG1, SUMO2, SLC25A6, UBE2Z, RPL35, IVNS1ABP, SNRPD2, NDUFAF3, RRAGC, CD93, MICOS13, BST1, OSTF1, CREB5, UPP1, ENO1, STX4, GSTO1, SNRPD1, PRDX1, OLR1, PECAM1, MYADM, ANXA5, RPL36A, RPS6KA3, LYZ, UQCRC2, HSPA5, TCEAL4, PGD, EEF1G, CD72, TNF, RGS1, IL6R, HLA-DQB1, BAZ2B, TIMM8B, PPIA, ATP6V1D, MAML2, SSB, CXCL8, ITGAM, ADAM17, GCLM, TXNIP, SCP2, TNIP1, PSMG2, NAA20, PSMD8, KDM7A, OPTN, RABGAP1L, MCUR1, CD55, NDUFAB1, TCF7L2, STEAP4, MMP19, GNG10, TNIP3, FAM162A, MRPL18, RPS25, GPCPD1, EIF4A1, DSE, CD40, TMEM70, ACADVL, APOC1, RHEB, CYSTM1, NCKAP1L, NDUFB2, PLEC, MBOAT7, IRAK2, RPS2, LAT2, PA2G4, SERTAD1, B3GNT5, MYOF, FNDC3B, TIMM13, AP5B1, PSMA7, TNS3, CTSL, DAB2, HBEGF, CPVL, SHTN1, YBX3, P2RX7, SPN, MLEC, DYNLT1, DNAAF1, LNPEP, N4BP1, DPP7, IFI6, MYH9, NFKB1, TREM1, HCST, EZR, TPMT, LIMS1, SELL, POLR2L, HSP90AA1, PDLIM7, RGCC, TUBA1C, KIF5B, CASP5, ARAP2, MYO1E, EMP1, FOLR2, RPSA, RAB9A, LPXN, TSC22D1, RETN, MTCH2, HSPD1, SLC7A11, PSMA5, EIF3E, JAML, LDLR, NAIP, VCAN, TEN1, CCL20, ANPEP, NUP214, MCRIP1, SNX18, LGALS2, HSP90B1, SOCS1, ADAP2, DPYSL2, MRPL15, MRPL51, ADAM8, KLF10, FOSB, CLEC5A, LYSET, POLR2I, RAN, PPA1, PDIA6, LGMN, H1-10, SLAMF7, FAM20A, NBDY, PDE4A, PTMS, ZNF593, IFIH1, RPL15, PBDC1, PSMA6, RASGEF1B, NUB1, ELL2, SLC25A37, SNX8, SPINT2, TBCA, CX3CR1, RTN4, FLOT1, TIFA, SIGLEC10, ARF1, RPL9, PHLDA2, MNDA, CD81, MRTO4, EHD4, SNRPE, FBP1, SDF2L1, TNFAIP3, SMS, SLC39A8, SUB1, EPB41L2, SET, RPS21, RAB11FIP1, CSTB, CD84, RBMS1, GBP1, PAIP1, FNDC3A, CIAO2B, MACROH2A1, SFPQ, JUND, C19orf53, LILRA1, S100A8, NR4A3, IFT25, PARP10, RAPGEF2, PLAUR, CREM, RBIS, PHB1, CYB5A, ETV7, MLF2, EHD1, RPL7A, RPS29, SUCNR1, GTF2I, PHLDA1, SCOC, MT2A, ICAM1, PSTPIP2, USP18, IL1RN, NFKBIA, BACC1, CD83, COX7C, HIF1A, LCP2, C1orf122, STAT1, THBD, ASAP1, CYCS, CCL3L1, GPX4, C1QA, EIF5B, FDPS, C2, CD82, CPM, LYSMD2, IRF2BP2, TMED10, CORO1B, CISD2, PCBP1, TANK, MS4A7, TNIP2, LMNA, CHCHD10, PLEK, RDX, CD274, PDIA3, IFIT1, TMEM176B, RACK1, ATOX1, VEGFB, ERG28, ISOC2, ZNF331, RSAD2, IFNGR2, PDGFB, MCEMP1, FPR1, MYDGF, DNASE2, CAPG, SNRPC, RALA, RPL24, HMGA1, LIPA, FN1, C1QC, RNH1, CNN2, ALDH2, KLHL6, ANKRD22, CAPN2, SUMO3, SLC5A3, GAS7, TNFSF10, RNPS1, TMEM38B, IL27, SOD1, BST2, TAP1, ADA, RPL27, CLIC4, MOB3B, PSME2, ARL4C, RPL17, RPS10, TUBB, SDC4, LGALS3, PTPRE, ARPC1B, CXCR4, CCL2, KCTD12, ABL2, NUDCD2, HAVCR2, SLC11A2, AHNAK, MRPL13, SPRED1, CCNL1, RPS5, NSMAF, P4HB, ARHGAP26, IFIT2, GNL3, UQCRQ, ENTPD1, LAMP3, CD44, SAV1, GSN, GCH1, TFEC, CALHM6, PDCD5, WTAP, NME2, MRPL3, PPIF, SPATS2L, PSMB5, GBP3, LILRB3, FAM107B, JUN, DNPH1, CFD, ARPC5L, FGR, UBE2N, PNRC1, NDUFB11, RIN2, SLC41A2, IL6, COA6, CD63, SERPING1, HLA-DOA, ITPRIPL2, CXCL11, LMAN2, COX6C, HLA-DQA1, UXT, GSAP, HINT1, FKBP2, P2RY6, ITGA5, VDAC2, GLO1, ADRM1, TRIM56, CEP170, CXCL9, SPPL2A, APOL3, FOSL2, PLAC8, NBN, SIGLEC1, GSTP1, RELA, MDH1, EIF2S2, CXCL16, NDUFA9, CEBPD, PEBP1, GAPDH, RPS17, EEF2, CAST, INHBA, PFKP, PILRA, TNFAIP6, ATP2C1, HLA-DPB1, MCOLN1, AKR1A1, CTSC, DRAM1, CLEC4E, MS4A4A, NDRG1, FCGR1A, HSPE1, ABRACL, TNFAIP8, KCNMA1, SDHD, RPS27L, EGR1, GBP5, DNAJA2, PPIB, TMEM14C, SQSTM1, ZFYVE16, SELENOW, PHPT1, PLXDC2, LRRC25, CCL7, ARHGAP18, PPARG, QPCT, POMP, VAT1, THOC7, PSMB6, IL2RG, DOCK4, NOP10, NDUFB8, CXCL3, SELENOK, TOMM5, FLT1, DHRS4, TNFRSF4, UGCG, TSPAN4, HES4, SEC61G, PDXK, TCF4, RNASEK, SERPINB1, ATP6V1F, VASH1, TMEM14B, ACP1, KGD4, STX11, CANX, IKBKE, MIF, IL3RA, SLC40A1, SCAND1, MRC1, PPM1N, ATP2B1, HAX1, MAF, PARP1, DIAPH1, IDH2, ARL8B, NCEH1, RANBP1, DAP3, CCT3, IL1B, TCTN3, RAB20, HMGN3, NUCLEOLIN, GRAMD1A, PSMD14, EIF1B, KYNU, FGL2, RPL23A, SLC25A3, UBE2E2, RPL14, IQGAP1, RPLP2, NDUFB4, RPS19BP1, CD9, MIS18BP1, CD36, CRIP1, HMGN2, GGT5, ISG20, PCNX1, CD80, THBS1, RPL36AL, KPNA2, GLRX3, CBR1, PSMC3, CHST11, NECTIN2, C1orf54, HCAR2, OSTC, CSTA, PALM2AKAP2, B4GALT5, NRP1, BLVRB, SLC43A3, FABP5, RPL37, SPART, PAPSS1, HNRNPK, RPL22L1, CCL4, RIPK2, HMOX1, MRPS24, SQOR, CHCHD2, DMXL2, TGIF1, B4GALT1, RPLP0, RIT1, SYK, NAP1L1, FPR3, HSP90AB1, UQCRB, NRP2, P2RX4, UGP2, CIRSR, TLR2, MAFF, IGFLR1, SPIC, FNIP2, PARK7, REL, RNF19B, AFDN, SAMHD1, EML4, DBI, BASP1, MDH2, FADS1, MGLL, FRMD4B, ATP1B1, RALGDS, CCRL2, SPP1, MPEG1, DST, ATF3, CLU, RPL22, SLC25A5, RPL7, RPL5, LILRB4, COX5A, SDCBP, RGL1, SNRPG, CD300E, GLA, MANF, JMJD1C, LIMA1, PTAFR, UQCRFS1, ELOC, RPS20, CFP, CLEC2B, SERPINF1, RBPJ, SAP18, TPM4, MLLT6, UXS1, ADGRE5, CRIP2, NINJ1, PLBD1, IFIT3, CD58, INSIG1, STMN1, LSP1, MATK, ARHGDIA, IL32, PSMA1, EIF3D, TAGLN2, PLIN2, CMPK2, COX7B, UBE2V1, MCL1, LHFPL2, FXYD6, ATP5PF, DNMT1, FAM50A, ARFGAP3, MED10, CD99, COX14, IFI27, APEX1, APIP, GPR84, UCP2, EIF3K, APPL1, UQCR10, LITAF, IL15RA, CCL4L2, GLS, C1QB, ATP6V1B2, IER3
Column: NIHMS1809392-supplement-Supplementary_Table_2.xlsx-Cluster_identfying_markers-Unnamed_6
Caption: inflammatory response with infiltrating monocytes and monocyte-derived macrophages (Fig. 1g, Extended data figure 3a–c, **Table S2**)

Genes (1225): PSD4, WBP4, TMEM170B, RPL36A, IL32, FLT3LG, RRBP1, CXCL8, IFNGR2, C22orf39, TP53I3, GRK3, ACTR10, ARL8A, SLC15A3, TANGO2, PSMD13, KIAA0930, GDI1, ANTKMT, UHMK1, TIMP2, RPL13A, COX7A2, DBI, JAK3, HSPA1B, CDK9, R3HDM4, KRT7, COA8, LYL1, ETS2, EIF3K, MT-ATP8, TMEM141, PET100, PSMA6, ATP5F1C, CTSA, NAA60, RYBP, CPSF7, HBEGF, ST13, TMEM33, SCAND1, PPP1CB, RIN3, ARF1, MRPL32, CRIP1, VAMP3, GNAI2, MXD4, LSM7, CD52, IFI30, BACC1, HK3, SELENOO, ASH1L, KCNJ2, NDUFB5, PSMA4, CRK, SLC25A37, SF3B4, SQSTM1, HMGN3, CISH, PPP3R1, PSEN1, RAB5IF, UBB, NADK, RWDD1, OPTN, NSFL1C, PCBP1, H1-3, ATP13A3, HSH2D, GK, MED13, TNIP2, ADD3, SPN, SQOR, DDX21, CCND3, LRRK2, SF3A2, HMGN4, MAN2B1, FOSB, CPQ, CDC34, DCAF7, NXF1, VCAN, CCDC88A, MRPL18, SOS1, NAPA, MYO1F, UPK3BL1, JTB, SUMO2, STX11, BBC3, ELOC, C1orf162, SH2B2, DSTN, MTHFS, IRF3, WTAP, MKNK2, IFIT2, STOM, NOTCH2, COPZ1, NOTCH1, RBM38, BOLA2B, ANKRD13D, PRKAR1A, TMEM14C, ARID1A, DDX17, ATP5MJ, ABI3, MAP2K3, PITPNM1, TSC22D4, EDEM1, CSK, PIEZO1, METRNL, NDUFC2, SLC6A6, CD80, SLC38A10, HELZ2, NRARP, PFKL, NUTF2, DENND10, RBM4, DNPH1, UNC93B1, BCKDK, RNF149, DHX58, SDHC, PDCD6IP, MAZ, UQCRB, SMAD2, AQP9, ABHD17A, RAB4B, ARRB2, VPS9D1, NIT2, KRTCAP2, COMT, PLXNB2, PPP4C, IRF7, CIAO2A, COMMD6, LGALS9, SH2D3C, PHF21A, RP2, CBX6, TRABD, BCL7B, SRSF2, NKIRAS2, SLC66A2, NIBAN2, OASL, SAMD9, NR4A1, POMP, SP110, CAPG, SRP14, ATP6V0E1, ARHGDIB, PMAIP1, NUP210, SORL1, PLPPR2, BTF3L4, LDHA, AMPD2, CNOT1, FAM89B, DUSP5, RPL23, ULK1, HELZ, PSMB9, APOBEC3G, HSPA1A, DLD, USF2, NDUFB10, GCC2, MZT2B, EPN1, IFIT1, PTAFR, CERT1, MAP3K1, SSH2, CSNK1G2, TRIOBP, RAB24, EIF2S3, OSCAR, PTPN18, PDCD10, PSMA3, APOBR, SLC12A9, PPP6R2, NGDN, MGAT1, CFP, ARRB1, PTGIR, ARHGAP27, MTMR14, DENND4B, SMC1A, MFSD12, CLEC4E, ARHGEF18, HNRNPH1, TNFRSF14, SSBP3, SNRPG, PAM16, IVNS1ABP, IFI35, CDC42SE1, ZNRD2, PDCL3, ABHD5, COX4I1, B4GALT5, HPCAL1, OAS1, ALDOA, PSMA7, NOP53, PSMB6, VASP, CTDSP2, TMEM35B, MED13L, RO60, CD40, PIM3, PLSCR3, CHCHD10, TLNRD1, RASSF3, MEF2C, ATP6V0C, LASP1, IL10RB, MYL12A, FAS, PTP4A2, CD69, SPAG9, RNF40, ABTB1, MICOS10, SUB1, TANK, HSPA6, CAMK1, UFD1, UBE2B, MRPL23, CLTB, TMEM179B, GSTO1, RARA, MARCKSL1, UBXN4, LGALS2, HES4, PREX1, CYBB, PPP2R1A, ACSL1, FAM174C, CCL3L1, NKG7, PDXK, CLIP4, PYCARD, RFC1, ATP5MK, EP300, PPIF, MGST3, LENG8, CD93, MFNG, ZNF385A, RESF1, UBE2S, LSM5, NDUFA1, WSB1, UBALD2, SOCS1, STXBP2, SF1, G6PD, COX5B, POLD4, TMC6, SGSM3, ARL6IP5, HLA-DPB1, TASL, FPR2, TAP1, TXN2, ANKHD1, PCNX3, TAMALIN, RPS17, M6PR, NDUFV3, PPP1R14B, DESI1, SH3BP1, CDK2AP1, MYO9B, SLC44A2, ESRRA, FCGR1A, PELI1, TYK2, DECR1, HNRNPUL2, CALML4, ABCA7, SGK1, NABP1, PPP1R15A, EFHD2, RNF19B, PML, ZNF688, RPP21, SIK3, RGS2, ATR, AHR, NICOL1, ZGPAT, CEACAM3, LRRFIP2, UBE2R2, ADGRE5, COLGALT1, ABR, CAPN2, GRK6, TMEM258, ICAM1, CTSC, MEGF9, PARP10, RSU1, UBA7, UBA1, RETN, ZFP36, RHOC, STUB1, PPIB, FUOM, TMEM256, NDUFA13, TNFRSF1A, CCDC107, TNIP1, CSF1R, LYPLA2, ALYREF, NOL7, SPINT2, VAMP5, EZR, ALDH2, VOPP1, LMNA, PRPF6, SNX18, CYRIA, DUSP6, KYNU, CMTM7, CHCHD1, SIRAL2, TRIR, ROMO1, NDUFB1, TCEA1, NCK1, RELB, PFKFB3, CEBPB, MAP3K11, FOSL2, TMEM176B, GRN, LFNG, TOMM7, KLF13, MT2A, EMP1, CD302, WARS1, ARL4A, C18orf32, OST4, DDX60L, TMA7, L1TD1, PTP4A3, BCL3, HSPB1, NSMF, NUCLEOLIN, OTUD1, MRPL34, RELA, DENND1C, TSR3, H2AJ, HAVCR2, HMOX1, DUSP7, RPN1, CCL4, WIPF1, VNN1, TRAPPC5, TADA3, NECAP2, C1QB, SCPEP1, EBI3, TSC22D3, CD47, GIMAP4, PRXL2C, CRTAM, SUMO1, PRKCB, RPS3A, HMGN2, FKBP2, SIGLEC14, E2F4, TCF7L2, HSPE1, NAP1L1, NFAM1, ATP5ME, ORAI3, H1-4, HLA-F, UCP2, COA5, SERPING1, TOMM6, BAG6, HERC1, CD14, CYB5B, LILRA1, NDUFA3, RAVER1, RAB32, GNPDA1, GTPBP2, GADD45B, GMIP, RPS6KA1, LAMP1, TMEM167A, CMIP, MEF2D, NLRC5, IER5, GOPC, VNN2, GNG10, YPEL3, SOD2, SLC16A3, TSPAN4, OGA, CD81, DOK3, VPS29, COX20, CLEC2B, MRPL57, TMEM14B, SYF2, TRIM34, TSEN34, GTF2I, GSTP1, WASHC4, SOCS3, UBL5, CLEC12A, RAB11B, POLR2J3, CIAO2B, PRDX1, CD55, TASOR, MEFV, MRPL52, PPM1G, PPDPF, TFRC, PARK7, IP6K1, CLN3, SEPTIN7, MAPK1, TXNL4A, IL3RA, STK17B, PGAM1, CASP1, ELOF1, HNRNPA1, ARPC3, ILRUN, PECAM1, SFPQ, ANPEP, DYNLT1, ATP6V1G1, JDP2, SYTL1, CD79B, SLC66A3, GPM6A, TLE5, ANXA11, LSM8, IDH2, SERBP1, RBIS, BMP2K, PLCG2, EIF4A3, C5AR2, PSMC1, CMTM6, KIAA0513, MOV10, DAD1, KIAA2013, GLRX5, NDUFS6, EIF4A1, USP24, DBNL, TAF10, KLF4, RPS20, NRGN, NDUFB3, SAMHD1, MLF2, LSP1, IFI6, RPS21, CCL4L2, JUN, HCK, GBP2, CSRNP1, RPS4X, FCGR3A, FBP1, NDUFA7, GNB2, TMOD3, PCBP2, PSMA5, RNF13, RBM6, IFI44L, CNIH4, NDUFS5, MIEN1, KAT6A, HINT1, PLCB2, TRAF3IP3, COXFA4L3, ARGLU1, CYP51A1, PRKCD, MCL1, H1-5, S100A8, FADS1, HLA-DRB5, RER1, HAPSTR1, ADCY7, PNPLA2, SNAP29, TNNT1, GPSM3, CAMKK2, STAT6, PSMG2, PPP1R12C, SEC61G, PDIA6, THEMIS2, RNPS1, CALCOCO2, PLEKHO1, PPP1R9B, SLC31A2, GLRX, COXFA4, SNX6, ARID3A, ELOB, TP53, VSIR, ISG15, PDCD5, CHST15, ACTN4, DYSF, MCTP2, SART1, PLA2G7, RPA3, ATP5F1B, GIMAP1, SULT1A1, PGLS, ARRDC1, RNF145, SNN, CAPNS1, BRK1, FBXO7, PLD3, TUBA1B, TRIM38, WASHC2C, SEPTIN2, RPS29, IL2RG, MICAL1, SAMD4B, EHBP1L1, SPATA2L, KLF2, BABAM1, FCGR3B, SNF8, CHMP5, SEC11A, UQCR11, CALR, NGRN, ANXA6, SIGLEC10, JPT1, UBE2V1, SDCBP, FBXW5, ATP5MC1, LMBRD1, IRAK1, SLC27A3, WDR1, MGLL, SEC62, FDPS, ATF3, LSM14A, FRAT2, ILK, DNTTIP1, TUG1, CDC42EP2, RNPEPL1, KLHDC7B, RBM5, SLC1A5, NFKB2, CYB5A, EIF1AY, STAT1, PAGR1, HCST, TNFRSF10B, ATP6AP1, EEF1G, ARPC4, CYB5R3, RNF144B, IFI27, RHOG, ARHGEF1, RAB11FIP1, UBE2Q1, SNX20, PRELID1, RAB21, LY6E, SLC7A7, SSU72, SRI, MOB2, CELF1, NBN, RPS10, SRGN, SNRNP70, CWC15, SHKBP1, ABHD3, LMO2, HMGA1, HBP1, GRAMD1A, PIK3CG, SYMPK, MAST3, TCF25, C1orf56, TBXAS1, ADAP1, PRKX, MOB3A, SPI1, PHC3, SEPTIN9, RAD50, PSMA1, CAPZA1, RPL37A, IRF9, EIF4A2, CXCL10, KRAS, DUSP2, ID2, TRIM28, GPS2, PLD4, IST1, CLEC7A, ARHGAP4, ACAA1, PPP1CA, RALY, ARAP1, SCIMP, TSTD1, IL1RN, CD84, PLEKHB2, IFIT3, MBOAT7, ABCF1, AP5B1, RXRA, NUP214, ADAM8, UBALD1, BSG, CYSTM1, FBXL5, ARFGAP3, LAPTM5, RAB11A, YBX3, SREBF2, LOC102724023, DDX39A, COX8A, LY96, MOB1A, UBE2M, C3AR1, NBEAL2, CSTB, PTEN, APRT, RPL9, PRKACA, RASSF5, PKN1, G3BP1, FAM120A, GSK3A, SERPINB1, DUS1L, CYFIP2, PSMB10, ANP32B, P2RX7, ATP11B, S1PR4, ROCK1, SEC22B, SIPA1, RPL17, CIRBP, HLA-DQB1, H4C3, IGFLR1, ELAVL1, ZNF524, ATXN7, FGD3, NFE2, GABARAP, APEX1, SEPTIN11, WASF2, POLR2L, ARL5B, SARNP, GNG2, IRAK3, HLA-DRB1, BASP1, RABGAP1L, CTSH, CCL3, PDE4A, SLIRP, TMEM127, BRI3, HLA-DMA, DDX18, CDK5RAP3, SKP1, BCL7C, SF3B6, YIPF3, SUPT4H1, DENND5A, CTSZ, ZNF316, ZNF410, SH3BP2, PHC2, PPID, LYSMD2, MICOS13, RPS6KB2, RAMAC, ABT1, CASP5, APOBEC3A, RPL36AL, REEP5, GNB1, NDUFA12, GRINA, LGALS3, ARHGAP45, TMBIM4, TNFRSF1B, G3BP2, PPM1F, JUND, RPL38, GSDMD, GNA15, MVP, PTP4A1, SHC1, P2RY13, ORAI1, PDLIM7, ADGRE2, PABPC4, FLNA, SH3BGRL, RGS10, ABHD16A, RASAL3, MRPS5, NDUFB4, NIBAN1, PTPN6, MRTFA, EGLN2, GNA13, HSP90AB1, SNX3, ALDH16A1, LAGE3, SMCHD1, RPS16, TCIRG1, RRAS, KDM6B, TMBIM6, CYTH1, CD9, RETREG2, TNFSF13B, RIGI, FGR, SRC, SHISA5, CDC42EP3, PRKCSH, MAP2K2, BTG2, TNFAIP2, VMP1, ZNF787, ZYX, UBE2Z, RHOB, LPCAT1, TBC1D10C, LTB, DNAJA1, SSBP4, PPP2R5A, COX16, CDKN2D, ATP5MC3, RPS4Y1, TAPBP, TFE3, MARCKS, SHFL, TNFSF10, RPL29, PTK2B, IL4I1, SELL, HECA, PSMD8, SERP1, MRPL33, FNDC3B, SETX, SLC20A1, RBM27, RNF31, SLC11A1, CCNY, SOS2, FMNL1, ARF3, GOLPH3, AP2M1, FKBP8, MSLN, IL4R, RNF187, ELP2, ALDH3A2, MMP24OS, PPIA, RANBP1, SMC3, TGFB1, NFKBIZ, NME2, SLC7A5, MYO15B, EIF5A, CTSD, MDH1, CORO1A, RPS27L, IGSF6, ARF6, GNL3L, MGAT4B, TMEM59, SLC38A2, H2AZ1, ARLN, CORO1B, YTHDF3, MS4A4A, FERMT3, CYBC1, LYAR, RPL5, CCNL1, MBOAT1, SLC39A8, TMEM259, CMPK2, CFLAR, ADA, CKAP4, MRPL40, MAF1, RASSF2, FKBP5, CDIPT, GCH1, PLAC8, SLC25A28, DAZAP1, RSAD2, NAPRT, EWSR1, SECTM1, CCZ1, ITPRID2, CALHM6, OTOF, ATP6V0B, DAB2, ERH, RNF7, PGD, MTLN, NFIL3, ATP5PF, ARHGDIA, RGS19, OGFR, RAC2, PIAS4, PRAM1, BRD2, CDKN1C, TTYH3, NPC2, PAK2, NCF1, SBNO2, MICU1, MDM4, FABP5, WSB2, C11orf21, TOM1, NRBF2, RAB5B, COPRS, PTPRJ, TPMT, PIK3AP1, MRPS24, RPL31, H1-10, PSMB1, TMEM176A, ACADVL, CD48, EHD1, RACK1, CBFB, TRMT112, LILRB1, RNASEK, SUN2, ZCCHC2, NR1H2, ICAM3, SIAH2, EIF4G2, RPL27A, CELF2, MFAP1, PYGL, PPM1N, CDV3, SELENOH, CUX1, MTPN, PPP1R10, DDT, LRCH4, BIRC3, ZNHIT1, MIF, ERCC5, FLOT2, CCDC71L, PRMT2IP, DDX39B, MPEG1, LILRA5, AHNAK, SH2B3, RPL7A, ICAM2, FHL3, GET3, ZBTB7A, LYST, PICALM, TOMM5, TUBB, BATF, ADM, CARD16, MS4A6A, CRTC2, SIRT1, AFTPH, ZG16B, IFI44, PLEKHM2, PGK1, MSL1, BID, WDR83OS, SEPTIN6, GNG5, CCL5, PPP1R18, EMC6, C11orf58, VPS28, NCBP2AS2, CHKB, ARHGAP9, RAB2A, GRK2, IFITM1, MYO1G, CD37, PSMA2, MGMT, ASAH1, SLAMF7, NAP1L4, CX3CR1, GPN3, GBP4, WBP2, STK11, FKBP1A, ISG20, STAT2, PSME2, SRSF9, SIGLEC1, ATP6V0D1, CD83, SNX11, SCO2, HLA-DQA1, ATOX1, ARHGEF2, CD53, TNFSF13, LIMD2, QKI, MAF, EIF3G, CEBPD, CMTM3, MX2, ANKRD22, ATP6V1B2, GBP1, SNX15, PIK3CD, CTDNEP1, GIMAP5, BCL2A1, ATG9A, SSR4, TLR4, HMGB1, H2AC6, PLAAT4, NMT1, F13A1, C6orf62, MPDU1, DNAJC5, SAMSN1, PRRC2A, BCL6, GPBAR1, LIPA, MYL12B, PABPN1, BTF3, CCDC69, GIGYF1, OGT
Column: NIHMS1809392-supplement-Supplementary_Table_2.xlsx-DPI_markers-Unnamed_6
Caption: inflammatory response with infiltrating monocytes and monocyte-derived macrophages (Fig. 1g, Extended data figure 3a–c, **Table S2**)

Genes (1265): MGLL, GATM, MRPL15, GPR85, CCL3, ETS2, LYZ, MYDGF, KDM5D, TPMT, TPP1, ARHGEF40, KCNE3, BHLHE41, CCNY, DHRS3, S100B, MARCO, TSPAN33, CRTAP, COXFA4L3, PSD3, JUP, TMEM268, PLA2G4A, SDSL, ARPIN, TASL, HNMT, PRELID3B, TNFRSF1A, CLTC, CABLES1, ATP6V1A, PDE4A, VEGFA, CCL8, CSF2RB, ATP6V1E1, PSENEN, KYNU, ABRACL, EFR3A, KLF4, BST2, SCPEP1, RGS18, LHFPL2, PSAP, PVR, MRAS, DUSP10, QPCT, ELL2, PDGFB, IGF2BP3, PTGER2, PGPEP1, FSCN1, KCTD20, SYNGR2, RASGEF1B, CTTNBP2NL, RAB5C, RIN2, LMO2, MCEMP1, ZFAND5, PLBD2, SH2B2, KPNA4, ALOX5, FAM32A, SHE, SH3BGRL3, APOE, BLNK, LILRB3, CPVL, CD180, SYK, PILRA, C3, MS4A6A, NCEH1, CD22, NIBAN3, ZNF516, ZNF385A, EMILIN2, MAP1LC3B, FTH1, UBE2L6, MEFV, FPR1, TMX2, OSTC, H2AJ, MS4A1, PADI2, VASH1, ARRDC4, SLC29A1, HMGN2, TNFRSF21, FCGR2A, APBB2, SNX3, VASP, ATP5MC3, PELI2, LAT2, ANXA2, CXCL9, OGFRL1, CD274, MACC1, MTHFD2, STEAP4, SUCNR1, NUPR1, FLNB, NXT2, MCTP1, BID, FUCA1, SNN, ACVRL1, FGD2, C1QC, RAB8A, ATG3, MEF2A, CXCL5, ACP5, SIGLEC12, TEC, NRBF2, CCL13, PLBD1, TLR7, SRGN, TMED10, ANKRD22, S100A11, TCEAL8, HK2, RAB7A, GLT1D1, FGL2, TOMM20, SLC35F6, DNASE2, ZEB2, EPSTI1, ARPC2, FPR2, CHI3L1, IRF8, SPI1, CCL3L1, LIF, HEBP1, CTSS, OXER1, FHAD1, SCP2, LRRC25, KREMEN1, PLIN3, DAPK1, DAGLA, SORBS3, RHOB, UBB, KCNMA1, TP53I11, FNDC3B, PLEKHB2, CD300LF, CXCL2, CLIP2, FGR, PECAM1, ATP6V0E1, TNFRSF13C, OAZ1, LGALS1, HLA-DQA1, CST3, TYROBP, TMEM273, PAX5, STAT1, GAS2L1, HHIPL1, NCK1, FXYD6, ITSN1, CLEC12A, CTSL, ACTR2, EMC3, SLAMF7, SNX8, EGR2, GHITM, KMO, MAGEF1, UBE2J1, ECM1, PAPSS2, ATP6V0D1, CA12, CCR1, CBFA2T3, TNFAIP6, USP6NL, EPHX1, FBN2, TUBA1B, LRRC59, TMEM176B, P3H2, ISOC2, TGFBR1, GRINA, RP2, LTA4H, SLC29A3, TCF4, CD24, TBL1X, ADGRE1, CPNE2, CTSA, CREB5, MSRB1, GLA, MRPS18B, CAPG, BLTP3B, CES1, ALDH1L2, HERC5, C1orf162, MCOLN1, RTCB, CD1D, ARPC5, CD74, AGAP3, TRIO, VAT1, METRNL, SORT1, WSB2, ZYX, UQCRB, MAFB, CCL24, SIDT2, HOXB6, NDRG3, SERPINB9, SDCBP, LY86, FCRL5, SULF2, GASK1B, DDIAS, FASTKD5, GCH1, ANXA5, RAB3IL1, GSTP1, AXL, RGL1, BRI3, SEPTIN10, NAA20, CORO1C, GRN, SNX9, CEBPD, LYRM2, RAB42, LACTB, PDE6G, RNF135, SATB2, ATP6V1C1, C5AR1, COL6A1, CLIC2, PSMB4, SPATS2L, NHLRC3, CPM, RXRA, ASAP1, BST1, HSBP1, GGCT, ATP1B3, IFIT3, GAB2, CXCL10, ADAP2, PLA2G7, ARPC1B, GCLM, SLC43A2, CLEC10A, RAB7B, IFITM3, CTNND1, TALDO1, NUDT16, IRAK3, MMP12, TLR2, CEP170, CFD, COMMD7, DAPP1, ASAP2, SPART, ALAS1, NEDD1, EML1, CSF2RA, VCAN, IFI44, IFI30, UBE2E2, HCK, WWC2, GRB2, RB1, ANTXR1, HLA-DMA, CLEC5A, MPZL1, SRC, SLC7A7, SGK1, TSHZ3, NAGK, CTSD, PDK4, RASAL2, PLB1, CTSH, GSTO1, SLC38A6, NEU1, C19orf38, CTSK, WWP1, SLC7A11, COX8A, KIF13A, GSAP, UBE2D1, PTPN12, NLRP3, ZNF768, MFSD1, RNF130, TFEC, CH25H, SAMD4A, ADPRH, OTUD1, TMEM86A, HHEX, FFAR2, MMP9, MYOF, MS4A14, SLC2A6, HINT3, RHOG, NPL, UBTD2, SBF2, RNF14, OSGIN2, IRF5, TLR4, SLCO2B1, MAK16, TKT, HLA-DRB1, ISG15, GAA, RAB9A, MCU, SNX2, COX5A, ACP2, CCL2, DHX32, FUCA2, LILRB4, TLE1, RTN4, RIMOC1, CCL22, IFI35, F13A1, CPPED1, NIBAN2, IER3, SOD2, TATDN3, HLA-DQB2, WDFY3, OLR1, PDGFC, CRYL1, RTN3, BTK, IFI27, ARHGEF10L, CD14, KARS1, SIGLEC14, GNPDA1, KCNK13, RTL5, CAT, LGALS2, CD38, EPB41L2, SUSD1, ARID3A, PGD, TSPAN4, KIFC3, DAB2, EMILIN1, CTNNA1, PRAM1, HLA-DOA, ALDH2, NPR1, MIS12, XCR1, CSF1R, UQCRFS1, HLA-DQB1, ABHD8, CDV3, NINJ1, ARL11, NRIP3, TSPO, HSD3B7, GAS6, COL6A2, DRAM1, PHACTR1, CLIC1, FCGBP, TNFSF13B, SLC46A1, TIGD6, CSTB, DPYSL2, JCHAIN, TCL1A, ELOC, TBC1D8, WDFY1, H1-0, SNX6, TLR10, CARD6, PLTP, PTGS1, SLC7A8, SPP1, IL27, IPO7, NME6, TCEAL3, PEAK3, ICAM1, CCDC88A, STEAP3, KCNQ1, FGD4, GABARAPL1, ALCAM, RIN3, CXCL8, PLCG2, SLC25A5, CYFIP1, ZFHX3, MAFF, FCHO2, PTPRO, MPO, G6PD, CLEC4E, SPIRE1, ATP1B1, TTC7B, NLRC4, SPIC, IQGAP1, HVCN1, SDC2, SCN1B, TNFAIP2, RPL28, EOGT, SNTB1, RBM47, CD40, MNDA, FRMD4A, LMTK1, LILRA6, CD68, ITGB5, PSMB7, MRRF, ENPP2, AIF1, HAVCR2, RASSF4, MAPKAPK3, PDLIM4, CREG1, ZNF358, ATF5, ATP5MF, RNASE1, FGD6, ANPEP, OAZ2, SIRPB2, SLC8A1, SPECC1, BLTP3A, TLR6, ZNF366, IL13RA1, RRAGD, CDK18, FCER1G, GABARAP, SERPINE1, LAMB2, PMP22, PTCRA, CFP, MRPL24, EPDR1, STARD8, PYGL, RNF19B, PSMA6, PRCP, APLP2, MTCL2, SPARC, NDUFS4, IMPA2, APOL4, RAD23B, RAB20, RRAS, LILRA5, BACE2, ATP6AP1, MEF2C, S100A6, MOB1A, CDC42BPB, RALB, PRDX1, PLEKHA4, LTBR, BATF3, MERTK, PRG2, FEZ1, TCN2, ATP6V0A1, ME1, GRK3, LST1, GNA11, CNRIP1, OAS2, LIPA, SIGLEC1, PSMB2, STX11, ASAH1, OCEL1, FN1, SHTN1, PRXL2A, NUB1, LILRA2, ALDH7A1, TYMP, CD36, ADAM9, NCOA4, USP18, PNPO, NLRP12, IFIH1, FAM20A, YBX1, SLC15A3, ARHGAP17, PRKCD, TGFBI, RIPOR1, CYSTM1, NAMPT, CD80, RAB1A, MMP14, TNS1, FNIP2, PTPRF, LAMP2, MRPL16, PLA2G2D, SPR, SMIM20, ABCA1, IL1B, SLAMF8, ARHGAP18, ACVR2A, GBP1, TXNRD1, RUBCNL, ENG, CORO1B, OSGIN1, IGF2BP1, SKAP2, FOXRED2, ALDH3B1, SLC11A1, RAB31, LSM10, SUMO3, MITF, CCL18, SCRN1, MMP19, ASGR2, ZBTB47, TRIP10, CDKN1A, RHOBTB1, SOWAHC, NHSL3, PTAFR, ANXA3, B3GNT5, VIM, LILRB5, CHPT1, AHNAK2, CSTA, S100A16, FMNL2, CD300C, MSR1, KLHDC7B, CDC42EP1, ACSL1, S100A13, CYP2S1, PXDC1, ARHGAP24, GCA, DBI, VSIG4, DENND5A, THBS1, CASP1, CCDC86, ASB13, TRPM4, GNAI2, SLC31A1, NIPSNAP3A, MTPN, NEXN, EPAS1, PLPBP, CXCL12, CXCL11, COXFA4, FCGR2B, MARCKS, CMKLR1, IL1RN, TLR8, CD63, DHX58, CHIT1, TIMD4, GPR137B, RUSC2, MOSPD1, PLAC8, FCN1, CKAP4, CARD9, CYP1B1, PLXNB2, COPRS, EIF1B, PPBP, CTSC, OAT, DST, ARPC3, EDNRB, DENND1A, SAT1, KIAA0930, CMTM6, GNS, IFIT1, FCGRT, INKA2, CBR1, IDH1, ADGRE2, MARVELD1, GNG12, IFI16, SLC1A3, CREB3L2, NCF4, OAS1, TGFA, ZNF703, PLA2G15, NMI, SERPING1, STAB1, ITLN1, TRIB1, CD86, B3GNT7, NCF2, TNFSF13, HIP1, PLAUR, CCDC170, EIF4A1, FLVCR2, LAMC1, CASKIN2, LGMN, EPB41L3, FKBP15, PFDN2, LPCAT2, ATP6V0C, RAP2B, MX2, TRIB3, SCARB2, WBP2, SLC39A1, MRC1, SLC35A4, PPIC, TMEM37, RAC1, BLVRB, MAP7, GM2A, SPOCD1, PLD3, ADAMTS2, THBD, NDRG2, LAP3, PPP1R14B, SLC37A2, CEBPA, CCL4, RASGRF1, CHP1, IL4I1, IRF7, ARHGEF11, CCL7, VPS37C, AP1B1, SDC3, NDST1, IL18, HLA-DPB1, ADISSP, C2, QKI, FPR3, GAS2L3, HMOX1, DOCK7, GLUL, KDELR1, IFIT2, BMP2, LYN, KIAA0513, FCGR1A, ASCL2, NAV1, PTMS, PLSCR1, DENND5B, GSN, TPD52L2, MAPRE1, PDLIM1, AKR1A1, PRKAR2B, CLIC4, FILIP1L, HLA-DMB, SLC48A1, SLC22A23, IFNAR1, DSE, DOK3, FMN1, SERPINB6, SH3PXD2B, DDAH2, RNF144B, MPP1, FCAR, NFE2L2, PLXDC2, ATG7, DTX4, CCDC149, FAM20C, RND3, PPIF, TMED2, MGST3, TMSB4X, CXXC5, DUSP3, PDCD1LG2, LRRK2, SH2B3, SELENOF, PSME2, EPHB2, ACSS2, SMIM3, TMEM53, PLEK, NECTIN2, SLC40A1, INHBA, RASGRP4, HYAL2, GFRA2, COLGALT1, TTYH3, RASSF3, LILRB1, PEA15, KLHDC8B, RNF141, FES, LPL, MCUR1, CD33, ARF1, CCL17, KITLG, LITAF, P2RY6, RDX, HLA-DPA1, PPFIBP2, DUSP6, VPS35, MILR1, MAFG, NPC2, SCIMP, FABP3, KCTD12, COX6A1, ACTN1, LYVE1, NFKBIE, DSC2, TGM2, ANXA4, FCGR3A, PSTPIP2, GNA12, SECTM1, BCL11A, TBC1D9, IFI44L, MMP2, NT5C3A, ADAMTSL4, CAMSAP2, CPED1, POMP, OTULINL, PWWP2B, CD79A, LRP1, AKR1B1, VEGFB, SLC25A33, MAP1A, RTN2, MTMR6, MX1, MYD88, NRP1, TUBB6, GOLT1B, PLAU, PSMD7, CTSZ, PPFIBP1, C1QB, UBE2A, AFDN, P2RY13, HK3, CEBPB, CD302, CIMAP1B, CPEB4, TAX1BP3, FOS, GPX3, CLTA, TNS3, GPR84, RASSF8, COL1A1, EFHD2, LILRB2, BACH1, PHLDA3, CALHM6, RNPEP, CLEC4A, CNDP2, FARP1, TSPAN15, GK, DMXL2, C3AR1, GSTT2B, SIRPA, ZG16B, ATP6V0B, AP2S1, DNMBP, SNX17, VAMP8, SPINT2, CD81, TCF7L2, PRKAR2A, IFI6, NDUFAF4, TUBA1A, FKBP1A, CD300E, SERPINF1, CYRIA, IGF1, ATP6V0D2, ACOD1, IRF2, PIGA, VAMP3, FGD5, RAB32, S100A9, SQOR, CC2D2A, CEBPG, ETV5, IGSF21, QSER1, LY6E, RAB13, NAIP, EPHB3, POU2F2, MMP17, FOLR2, BCAR1, NLN, BCKDK, SERPINA1, HDDC2, CCDC6, PPT1, STK38L, SNX10, HLA-DRA, ATP5F1C, CXCL3, PFKFB2, SCARB1, ABCC3, RAB5IF, ACER3, ALDH1A1, SERINC2, CPA3, SHB, ZBED1, CD9, RPS4Y1, HPF1, NAPA, COL8A2, AK4, GLRX, RTL8C, IFIT5, BASP1, TMCC3, STAC3, STON2, HRH1, NRP2, OSCAR, CCL4L2, NEK6, SIGLEC7, GPX4, COLEC12, SQSTM1, CMPK2, ST14, NFE2, EVI5, LILRA1, CSF3R, IQSEC2, SPRED1, SLC25A19, LGALS3BP, GPNMB, RNF217, AGRN, UNC13B, ITGAX, DOCK4, DYSF, SIGLEC10, ABI1, GABARAPL2, S100A8, DENND2B, VAMP5, PLA2G4C, LAMP5, PRUNE2, RALGPS2, TSG101, COX5B, CYBB, FBXO6, TMEM51, ARL8B, LYSMD2, LYSET, ATF3, ZBTB38, C1QA, PRDX6, RBMS2, ASPH, IDH3A, SPIB, DNM1, CD83, ABCD1, ARSB, IL3RA, RCAN1, CYP27A1, SRXN1, TXN, TIMP2, CDC50A, PTK2, PAIP2, ARHGAP22, PPIA, RNF13, CTSB, CXCL16, TBC1D1, BCL2A1, PNKD, C9orf72, SGPL1, CIRSR, PAK1, SLC12A8, ALPK1, TREM2, HSPA6, MED11, TMT1A, A2M, STAC, TMEM167B, MPEG1, MS4A7, GSR, SIGLEC9, GRHPR, YBX3, PRDX3, NHSL1, ITGA9, PLPPR2, RHOBTB3, UGP2, TSKU, DLL1, PI4K2A, GPR153, TIMP1, DAZAP2, PIK3AP1, NFIC, ATP6V1B2, CD59, BEST1, PLD4, CLEC7A, CXCL1, TUBA1C, SELENOP, HCAR3, IFNGR2, CDCP1, CD163, TMEM106A, HLA-DQA2, PRXL2C, OAS3, C3orf18, AQP9, ING2, OLFML2B, LYL1, SAV1, SRBD1, EEIG2, CD19, LRRK1, RRM2B, BATF2, RHOQ, NFE2L1, CEP41, WDFY4, SMIM30, RTN1, SWAP70, FBXL5, GMPR, ZNF629, JDP2, LPAR1, CHCHD10, IPCEF1, TREM1, NCF1, NAA38, TMEM176A, CNP, ARHGAP31, PAX8, CD209, FBP1, FTL, CCND1, LAIR1, LIMK1, SDC4, APOBEC3A, WARS1, SOCS2, RAB39A, SLC6A12, PTPRH, RSAD2, EMP1, SLC31A2, ST3GAL6, E2F3, SASH1, IER3IP1, WLS, KLHL14, GNB4, PRMT2IP, CD5L, CFB, KCNJ5, HIPK3, ATP6V1F, IGSF6, HSPB1, JPH4, ADAMTS14, MXD1, EXT1, ZSWIM6, CD276, ABCA6, MYO1E, CD163L1, FECH, CYCS, CYBRD1, LGALS9, ITPRIPL2, APOC1, NFAM1, HEXB, MS4A4A, AP2M1, CTBP2, ABLIM3, BMP2K, SNX27, PRKACA, LTBP2
Column: NIHMS1809392-supplement-Supplementary_Table_1.xlsx-IFNAR_RDV_14dpi-Expression_values_of_genes_that_are_downregulated_at_14dpi_lungs_upon_anti-IFNAR_Remdesivir_IR_treatment
Caption: overactive immune transcripts to uninfected animal levels (Fig. 1d, Extended data Fig. 2a, b **Table S1**)

Genes (237): ZDHHC3, ANKRD29, ATP5MF, CMPK2, CCSER2, FEM1B, IRAK3, ZSWIM6, LOC102724023, OAS1, LGALS2, OAS2, UBE2L6, STOM, TAOK3, SHISA5, UCHL3, GRHPR, ISG15, PLAC8, PAK1, IFITM3, ID2, FCN1, CAP1, IGF1, OGFRL1, CCL13, GBP1, TSG101, ZNF146, CXCL1, SLC61A1, UBE2A, VPS9D1, RAB13, ACOD1, SIRPA, GPSM3, RAB31, IFI44, SH3BGRL3, ETV5, CEBPG, USP18, GZMA, BATF2, CD36, S100A6, H1-0, ORAI1, TASL, CCL3L1, IFI44L, IFIT3, C1orf74, PEAK3, NHSL2, TMX3, PLEKHA4, FLOT1, C9orf85, POLR2K, PRUNE2, CHD9, GCH1, ATG13, HLA-G, IFIH1, C7orf25, RASSF3, RCOR1, IL27, KLHDC7B, FPR3, C19orf38, PRLR, LAMP5, RPS4Y1, DPP4, SLC67A2, IPCEF1, COXFA4, RSAD2, CCL2, COX8A, ETV7, STAU1, CASKIN2, RETREG1, S100A16, MTMR6, KCTD15, C16orf95, CTSW, CAST, FANCF, PTPN12, GFUS, RAB27B, PRG2, SUCNR1, PLP2, GPR84, CX3CR1, SMIM3, APOBEC3A, TNFSF10, WBP2, UGP2, NINJ1, FAM53C, CCDC6, CXCL8, MRPL24, STAT1, WWP1, BACH1, GSTT2B, MGAT4A, CLU, NOTCH2NLC, LAP3, APLF, SAMD9, MAK16, DCTN6, CXCL11, CSF3R, CCL8, RTP4, LINGO4, GCLM, ELOC, BCL2A1, GABARAP, GSTCD, PELI2, MLC1, DLL1, CALML4, DAZAP2, SERINC1, SUSD1, S100A8, IFITM2, GLT1D1, CXCL9, TNFSF13B, THPO, STK38L, MKKS, NME6, PSMA6, SC5D, HEBP1, IFIT1, OSGIN2, PLPBP, CCL5, SRXN1, LMO2, ANXA3, SNX10, B3GALNT1, WSB2, MNDA, MTERF3, EMC3, MOB1A, MX1, BCL10, IFIT2, VCAN, EFEMP2, NXT2, CDC42BPG, SNX16, SAV1, CASP1, LGALS1, CD300E, FPR1, KBTBD11, NSRP1, NUMB, NAAA, RIOX2, IFNGR2, NSMF, RGS18, LGALS9, RP2, LYL1, EML1, TXNIP, MX2, DUSP6, CSF2, NAA38, NT5C3A, CNP, GZMB, NIPSNAP3A, KDM5D, CREB5, HPF1, TGFBR1, ITSN1, CA12, SLC35A4, ATP6V0C, CCNJ, CXCL10, S100A9, CRTAP, RAB3D, TNFSF13, TFEC, FECH, ARF1, IQGAP1, NCOA4, C1orf162, LYRM2, CCDC149, BLTP3B, BTBD6, OAS3, TLR7, EEIG2, GGCT, RHOQ, MAP1A, MRPS33, LYN, ROGDI
Column: NIHMS1809392-supplement-Supplementary_Table_1.xlsx-Dexamethasone_14dpi-Expression_values_of_genes_that_are_downregulated_at_14dpi_lungs_upon_dexamethasone_Dex_treatment
Caption: overactive immune transcripts to uninfected animal levels (Fig. 1d, Extended data Fig. 2a, b **Table S1**)

Paper: PMC9288243
